Paper: PMC11549229
Source: Rummagene, which extracts columns of genes from supplementary tables. Genes are given as human symbols even where the study used another organism, and not in the table's order.

Column: 41598_2024_79183_MOESM1_ESM.xlsx-Sheet1-index
Genes (382): OR10A2, OR10A3, OR10A4, OR10A5, OR10A6, OR10A7, OR10AD1, OR10AG1, OR10C1, OR10D3, OR10G2, OR10G3, OR10G4, OR10G6, OR10G7, OR10G8, OR10G9, OR10H1, OR10H2, OR10H3, OR10H4, OR10H5, OR10J1, OR10J5, OR10K1, OR10K2, OR10P1, OR10Q1, OR10R2, OR10S1, OR10T2, OR10V1, OR10W1, OR10X1, OR10Z1, OR11A1, OR11G2, OR11H1, OR11H12, OR11H2, OR11H4, OR11H6, OR11L1, OR12D2, OR12D3, OR13A1, OR13C2, OR13C3, OR13C4, OR13C5, OR13C8, OR13C9, OR13D1, OR13F1, OR13G1, OR13H1, OR13J1, OR14A2, OR14C36, OR14I1, OR14J1, OR14K1, OR1A1, OR1A2, OR1B1, OR1C1, OR1D2, OR1D4, OR1D5, OR1E1, OR1E2, OR1F1, OR1G1, OR1I1, OR1J1, OR1J2, OR1J4, OR1K1, OR1L1, OR1L3, OR1L4, OR1L6, OR1L8, OR1M1, OR1N1, OR1N2, OR1Q1, OR1S1, OR1S2, OR2A1, OR2A12, OR2A14, OR2A2, OR2A25, OR2A4, OR2A42, OR2A5, OR2A7, OR2AE1, OR2AG1, OR2AG2, OR2AJ1, OR2AK2, OR2AP1, OR2AT4, OR2B11, OR2B2, OR2B3, OR2B6, OR2C1, OR2C3, OR2D2, OR2D3, OR2F1, OR2F2, OR2G2, OR2G3, OR2G6, OR2H1, OR2H2, OR2J2, OR2J3, OR2K2, OR2L13, OR2L2, OR2L3, OR2L5, OR2L8, OR2M2, OR2M3, OR2M4, OR2M5, OR2M7, OR2S2, OR2T1, OR2T10, OR2T11, OR2T12, OR2T2, OR2T27, OR2T29, OR2T3, OR2T33, OR2T34, OR2T35, OR2T4, OR2T5, OR2T6, OR2T7, OR2T8, OR2V1, OR2V2, OR2W1, OR2W3, OR2Y1, OR2Z1, OR3A1, OR3A2, OR3A3, OR4A15, OR4A16, OR4A47, OR4A5, OR4B1, OR4C11, OR4C12, OR4C13, OR4C15, OR4C16, OR4C3, OR4C45, OR4C46, OR4C5, OR4C6, OR4D1, OR4D10, OR4D11, OR4D2, OR4D5, OR4D6, OR4D9, OR4E2, OR4F15, OR4F16, OR4F17, OR4F21, OR4F29, OR4F3, OR4F5, OR4F6, OR4K1, OR4K13, OR4K14, OR4K15, OR4K17, OR4K2, OR4K5, OR4L1, OR4M1, OR4M2, OR4N2, OR4N4, OR4N5, OR4P4, OR4Q3, OR4S1, OR4S2, OR4X1, OR4X2, OR51A2, OR51A4, OR51A7, OR51B2, OR51B4, OR51B5, OR51B6, OR51D1, OR51E1, OR51E2, OR51F1, OR51F2, OR51G1, OR51G2, OR51I1, OR51I2, OR51L1, OR51M1, OR51Q1, OR51S1, OR51T1, OR51V1, OR52A1, OR52A5, OR52B2, OR52B4, OR52B6, OR52D1, OR52E2, OR52E4, OR52E5, OR52E6, OR52E8, OR52H1, OR52I1, OR52I2, OR52J3, OR52K1, OR52K2, OR52L1, OR52M1, OR52N1, OR52N2, OR52N4, OR52N5, OR52R1, OR52W1, OR56A1, OR56A3, OR56A4, OR56A5, OR56B1, OR56B4, OR5A1, OR5A2, OR5AC2, OR5AK2, OR5AN1, OR5AP2, OR5AR1, OR5AS1, OR5AU1, OR5B12, OR5B17, OR5B2, OR5B21, OR5B3, OR5C1, OR5D13, OR5D14, OR5D16, OR5D18, OR5F1, OR5H1, OR5H14, OR5H15, OR5H2, OR5H6, OR5I1, OR5J2, OR5K1, OR5K2, OR5K3, OR5K4, OR5L1, OR5L2, OR5M1, OR5M10, OR5M11, OR5M3, OR5M8, OR5M9, OR5P2, OR5P3, OR5T1, OR5T2, OR5T3, OR5V1, OR5W2, OR6A2, OR6B1, OR6B2, OR6B3, OR6C1, OR6C2, OR6C3, OR6C4, OR6C6, OR6C65, OR6C68, OR6C70, OR6C74, OR6C75, OR6C76, OR6F1, OR6J1, OR6K2, OR6K3, OR6K6, OR6M1, OR6N1, OR6N2, OR6P1, OR6Q1, OR6S1, OR6T1, OR6V1, OR6X1, OR6Y1, OR7A10, OR7A17, OR7A5, OR7C1, OR7C2, OR7D2, OR7D4, OR7E24, OR7G1, OR7G2, OR7G3, OR8A1, OR8B12, OR8B2, OR8B3, OR8B4, OR8B8, OR8D1, OR8D2, OR8D4, OR8G5, OR8H1, OR8H2, OR8H3, OR8I2, OR8J1, OR8J3, OR8K1, OR8K3, OR8K5, OR8S1, OR8U1, OR8U3, OR8U8, OR8U9, OR9A2, OR9A4, OR9G1, OR9G4, OR9G9, OR9I1, OR9K2, OR9Q1, OR9Q2

Column: 41598_2024_79183_MOESM2_ESM.xlsx-Sheet1-OR_Name
Genes (70): OR10A3, OR10A5, OR10A6, OR10A7, OR10C1, OR10G3, OR10G4, OR10G7, OR10G9, OR10H1, OR10H2, OR10H5, OR10J5, OR11A1, OR1A1, OR1A2, OR1C1, OR1D2, OR1D4, OR1D5, OR1G1, OR1N1, OR1S1, OR2A12, OR2A25, OR2AG1, OR2AT4, OR2B11, OR2C1, OR2F1, OR2J2, OR2J3, OR2L2, OR2M7, OR2T29, OR2W1, OR3A1, OR4A5, OR4C15, OR4D1, OR4E1, OR4F17, OR4F21, OR4F6, OR4K2, OR4N2, OR4N5, OR4Q3, OR4X2, OR51B6, OR51E1, OR51L1, OR51V1, OR52N5, OR56A1, OR56A4, OR56A5, OR5AK2, OR5AN1, OR5K1, OR5P3, OR5V1, OR6F1, OR6P1, OR7A5, OR7C1, OR7D4, OR8B3, OR8D1, OR8K3
